Paper: PMC12852376
Source: Rummagene, which extracts columns of genes from supplementary tables. Genes are given as human symbols even where the study used another organism, and not in the table's order.

Column: DataSheet1.pdf-0-HIST1H2AC
Genes (7): H2AC13, H2AC7, H2BC11, H2BC12, H2BC13, H2BC15, H2BC5

Column: SupplementaryFile1.xlsx-Supplementary_Table_S3-Genomic_risk_loci_defined_by_independent_lead_SNPs_and_maximum_distance_between_their_LD_block
Genes (97): ABT1, ARMC12, BAK1, BLTP3A, BRPF3, BTN2A1, BTN2A2, BTN3A1, BTN3A2, BTN3A3, CARMIL1, CUTA, DAXX, DCDC2, DNAJB9, ERAP1, ERAP2, FANCE, FBXL18, FKBP5, GABBR1, GPX6, H1-1, H1-2, H1-4, H1-5, H2AC13, H2AC6, H2AC7, H2BC11, H2BC12, H2BC13, H2BC15, H2BC4, H2BC5, H3C4, H4C11, H4C8, HMGN4, HSD17B8, IFT70B, IP6K3, ITPR3, KIFC1, LEMD2, LNPEP, MAPK13, MAPK14, MLN, NKAPL, OR12D3, OR2B2, OR2B3, OR2H2, OR2J1, OR2J2, OR2J3, OR2T1, OR5V1, PGBD1, PHF1, PRSS16, RIPOR2, RNF8, RPL10A, RPS18, SCAND3, SCGN, SLC17A3, SLC17A4, SLC26A8, SLC3A2, SRPK1, SYNGAP1, TAPBP, TRIM27, TRIM38, UQCC2, VPS52, WDR46, ZBTB22, ZBTB9, ZKSCAN3, ZKSCAN4, ZKSCAN8, ZNF165, ZNF184, ZNF311, ZNF322, ZNF391, ZNF672, ZNF692, ZSCAN12, ZSCAN16, ZSCAN23, ZSCAN31, ZSCAN9

Column: SupplementaryFile1.xlsx-Supplementary_Table_S3-Unnamed_1
Genes (117): ABT1, ARMC12, BAK1, BLTP3A, BRPF3, BTN2A1, BTN2A2, BTN3A1, BTN3A2, BTN3A3, CARMIL1, CAST, CUTA, DAXX, DCDC2, DNAJB9, ERAP1, ERAP2, FANCE, FBXL18, FKBP5, GABBR1, GPX6, H1-1, H1-2, H1-4, H1-5, H2AC12, H2AC13, H2AC14, H2AC15, H2AC16, H2AC4, H2AC6, H2AC7, H2AC8, H2BC11, H2BC12, H2BC13, H2BC14, H2BC15, H2BC17, H2BC5, H3C1, H3C10, H3C11, H3C2, H3C4, H3C6, H3C8, H4C1, H4C11, H4C12, H4C13, H4C2, H4C4, H4C5, H4C8, H4C9, HMGN4, HSD17B8, IP6K3, ITPR3, KIFC1, LEMD2, LNPEP, MAPK13, MAPK14, MLN, NKAPL, OR12D3, OR2B2, OR2B3, OR2H2, OR2J1, OR2J2, OR2J3, OR2T1, OR5V1, PGBD1, PHF1, PRSS16, RIPOR2, RNF8, RPL10A, RPS18, SCAND3, SCGN, SLC17A3, SLC17A4, SLC26A8, SLC3A2, SRPK1, SYNGAP1, TAPBP, TRIM27, TRIM38, UQCC2, VPS52, WDR46, ZBTB22, ZBTB9, ZKSCAN3, ZKSCAN4, ZKSCAN8, ZNF165, ZNF184, ZNF311, ZNF322, ZNF391, ZNF672, ZNF692, ZSCAN12, ZSCAN16, ZSCAN23, ZSCAN31, ZSCAN9

Column: SupplementaryFile1.xlsx-Supplementary_Table_S3-Unnamed_8
Genes (118): ABT1, ARMC12, BAK1, BLTP3A, BRPF3, BTN2A1, BTN2A2, BTN3A1, BTN3A2, BTN3A3, CARMIL1, CAST, CUTA, DAXX, DCDC2, DNAJB9, ERAP1, ERAP2, FANCE, FBXL18, FKBP5, FNDC3A, GABBR1, GPX6, H1-1, H1-2, H1-4, H1-5, H2AC12, H2AC13, H2AC14, H2AC15, H2AC16, H2AC4, H2AC6, H2AC7, H2AC8, H2BC11, H2BC12, H2BC13, H2BC14, H2BC15, H2BC17, H2BC5, H3C1, H3C10, H3C11, H3C2, H3C4, H3C6, H3C8, H4C1, H4C11, H4C12, H4C13, H4C2, H4C4, H4C5, H4C8, H4C9, HMGN4, HSD17B8, IP6K3, ITPR3, KIFC1, LEMD2, LNPEP, MAPK13, MAPK14, MLN, NKAPL, OR12D3, OR2B2, OR2B3, OR2H2, OR2J1, OR2J2, OR2J3, OR2T1, OR5V1, PGBD1, PHF1, PRSS16, RIPOR2, RNF8, RPL10A, RPS18, SCAND3, SCGN, SLC17A3, SLC17A4, SLC26A8, SLC3A2, SRPK1, SYNGAP1, TAPBP, TRIM27, TRIM38, UQCC2, VPS52, WDR46, ZBTB22, ZBTB9, ZKSCAN3, ZKSCAN4, ZKSCAN8, ZNF165, ZNF184, ZNF311, ZNF322, ZNF391, ZNF672, ZNF692, ZSCAN12, ZSCAN16, ZSCAN23, ZSCAN31, ZSCAN9

Column: SupplementaryFile1.xlsx-Supplementary_Table_S4-Analysis_of_the_association_between_QTL_and_iridocyclitis_using_MR_and_SMR
Genes (229): AASDH, ABTB3, ADISSP, ADPRH, ADSL, AFMID, AGA, AK3, AKR7A2, ALDH1A1, ANO5, ANO9, ARHGAP45, ARL4A, ARMC9, ARSA, ASCC1, ATF1, ATF3, ATG10, ATXN7L1, BBOF1, BICDL2, BLM, BLTP3A, BTBD19, BTLA, C1orf105, C2CD4D, C3orf52, CACNB3, CARD16, CAST, CAV1, CBLIF, CC2D2B, CCDC78, CCNB1, CD1C, CD200R1, CD244, CD300A, CDK10, CDK7, CEACAM6, CHRNB2, CIB3, CIPC, CLEC5A, CMYA5, CNOT6, COL5A3, COPS7A, CORO2A, COX4I1, CPPED1, CRACR2A, CRISPLD2, CXCL10, CYFIP2, CYSRT1, DCBLD1, DCLK2, DDAH2, DENND3, DHRS3, DHX58, DNAJC1, DNPH1, DTX1, ECM1, EEFSEC, EIF4E2, EPHB6, EVC, FAAH, FAM32A, FANCA, FBXL16, FCGR2B, FSTL3, FUCA1, GAMT, GAS1, GCM1, GLI3, GNAT2, GOLT1B, GPR137, GPR162, H2AC11, HAGH, HEXIM2, HOOK2, HPCAL4, HPGD, HS6ST1, HSBP1, HTRA1, INF2, INTS10, ISM1, ITGA2B, JMJD8, KCNJ11, KCNK6, KCNMB3, KLRD1, KMO, KPNA1, KPNA5, KRT77, KYNU, LAT2, LCP1, LIN7C, LRRC39, LSM8, LTK, MFSD2A, MGST2, MKRN3, MMP11, MMP25, MPZL1, MRPL39, MTHFR, MTRF1, NACC1, NDRG2, NMRAL1, NUTM2A, NUTM2D, OCLN, OPN1SW, OR52N4, OSBPL8, PALD1, PCNX1, PEX2, PIGC, PIP5K1A, PKD2, PLPPR2, PMP22, PNPT1, POLI, PPP1R14A, PRICKLE1, PRR11, QKI, RABEP1, RAPGEFL1, RASGRF1, RBCK1, RGL3, RGMB, RHOBTB1, RHOD, RHOT2, RNASE1, RNASEH2C, RNF145, RNF227, RPRD1A, RPS23, RPTOR, S100PBP, S100Z, SEC16A, SELENBP1, SH3BP5, SIRPA, SLC10A7, SLC22A16, SLCO3A1, SMARCAD1, SMC5, SMN2, SMYD3, SNAPC5, SNX22, SOCS6, SOS2, SPACA3, SPINDOC, SPINK2, SPNS3, SPOCK2, SRP19, STEAP4, STIM2, STX3, STXBP1, SUMO3, TACC3, TANK, TBC1D22B, TF, THEM5, TIGD1, TMCO4, TMEM17, TMEM183A, TMEM51, TPO, TPSAB1, TREM1, TRIM13, TRMT6, TSHZ3, TTC21A, U2SURP, UBL3, USP6NL, VPS26A, WDR24, WFDC3, XKR8, XPO6, YIF1B, ZC3H12D, ZNF135, ZNF154, ZNF232, ZNF418, ZNF516, ZNF528, ZNF578

Column: SupplementaryFile1.xlsx-Supplementary_Table_S4-Unnamed_2
Genes (150): AASDH, ABTB3, ADSL, AFMID, AK3, ALDH1A1, ANO5, ARHGAP45, ARMC9, ARSA, ATF1, ATF3, ATG10, ATXN7L1, BBOF1, BICDL2, BTBD19, BTLA, C1orf105, C2CD4D, C3orf52, CAV1, CBLIF, CC2D2B, CCDC78, CCNB1, CD1C, CD200R1, CD300A, CDK10, CDK7, CEACAM6, CHRNB2, CIB3, CMYA5, CNOT6, CORO2A, CPPED1, CXCL10, CYSRT1, DCBLD1, DENND3, DHRS3, DNAJC1, DTX1, ECM1, EEFSEC, EIF4E2, EPHB6, EVC, FAM32A, FANCA, FBXL16, FSTL3, GAS1, GLI3, GNAT2, GPR137, GPR162, HEXIM2, HPCAL4, HPGD, HS6ST1, INF2, INTS10, JMJD8, KCNJ11, KCNK6, KCNMB3, KPNA1, KPNA5, KYNU, LCP1, LIN7C, LRRC39, LSM8, MFSD2A, MKRN3, MMP25, MPZL1, MRPL39, MTRF1, NACC1, NUTM2A, NUTM2D, OCLN, OPN1SW, OR52N4, PALD1, PEX2, PIP5K1A, PLPPR2, PMP22, PNPT1, PPP1R14A, PRICKLE1, PRR11, RAPGEFL1, RASGRF1, RHOBTB1, RHOD, RHOT2, RNASE1, RNF145, RNF227, RPRD1A, RPS23, S100Z, SEC16A, SELENBP1, SLCO3A1, SMARCAD1, SMC5, SMN2, SMYD3, SNAPC5, SNX22, SOCS6, SOS2, SPACA3, SPINDOC, SPINK2, SPNS3, SRP19, STX3, STXBP1, SUMO3, TBC1D22B, TF, THEM5, TIGD1, TMCO4, TMEM17, TMEM183A, TMEM51, TREM1, TRIM13, TTC21A, U2SURP, USP6NL, VPS26A, WDR24, XKR8, YIF1B, ZC3H12D, ZNF135, ZNF232, ZNF418, ZNF516, ZNF578

Column: SupplementaryFile1.xlsx-Supplementary_Table_S4-Unnamed_19
Genes (27): APOA4, ASPH, ATRN, CD300C, CD4, COLEC10, CXCL11, EGF, HEXIM1, HEXIM2, HPGDS, IDO1, IL15RA, KIAA1549L, KYNU, MPST, MRC1, NDST1, PCBD1, PPP1R14A, SCO2, SEMA6A, SNUPN, SPINT2, THSD1, TNFSF8, TREM1

Column: SupplementaryFile1.xlsx-Supplementary_Table_S5-Unnamed_28; SupplementaryFile1.xlsx-Supplementary_Table_S5-Unnamed_29
Genes (14): ANKRD61, CYTH3, EIF2AK1, FBXL18, ILRUN, MMD2, RADIL, RBAK, RBAK-RBAKDN, RIPOR2, SLC29A4, TNRC18, USP42, ZNF12

Column: SupplementaryFile1.xlsx-Supplementary_Table_S6-Unnamed_5
Genes (5): EIF2AK1, FCGR2B, KYNU, SLC29A4, TREM1

Column: SupplementaryFile1.xlsx-Supplementary_Table_S7-Unnamed_1
Genes (10): CYTH3, EIF2AK1, FBXL18, MMD2, RADIL, RBAK, SLC29A4, TNRC18, USP42, ZNF12

Column: SupplementaryFile1.xlsx-Supplementary_Table_S9-BLISS_was_accomplished_by_employing_extensive_pQTL_information_from_large_repositories_including_the_UKB_and_ARIC_studies
Genes (43): AGER, AIF1, ARHGEF1, ATF6B, BCL7A, BMP8B, BNIP3L, BTN3A1, BTN3A3, CDSN, CLPSL1, DDX39B, EHMT2, ERAP1, FKBP5, FKBPL, GABBR1, H1-2, H3C1, HDGF, HLA-DQA2, HSPA1B, IL15RA, LTA, LY6G6C, LY6G6D, MCCD1, MICB, MLN, MOG, MPIG6B, MUCL3, NEU1, RNF5, SLC44A4, SNRPD2, SYNGAP1, TAFA4, TAP1, TNF, TRIM26, TRIM40, TSNAX

Column: SupplementaryFile1.xlsx-Supplementary_Table_S9-Unnamed_6
Genes (50): AGER, ATP6V1G2, BIRC2, BPTF, BTN2A1, BTN3A1, BTN3A3, C2, CASP4, CLIC1, CORO6, DENR, DXO, EDEM2, EPO, GABBR1, GPD1, H1-2, H3C1, HGS, HLA-DQA2, HLA-G, HSPA1A, HSPA1B, HSPA1L, IDO1, IGFL3, IL19, LTA, LY6G6C, LY6G6D, MCCD1, MLN, MOG, NCR3, NDUFA5, NSF, PFDN2, PVRIG, RAB10, RBPMS, SFTA2, SLC44A4, SUMF2, SYNGAP1, TAP1, TMEM38B, TNF, TPPP2, TRIM40

Column: SupplementaryFile1.xlsx-Supplementary_Table_S9-Unnamed_12
Genes (15): BET1L, CBL, CDKN2C, DYRK3, EDF1, LRFN1, MST1R, NAIF1, NUDC, NXT1, OCIAD1, PCDHA7, PITHD1, SPAST, ZNF329

Column: SupplementaryFile1.xlsx-Supplementary_Table_S9-Unnamed_18
Genes (18): AP4M1, BRD2, CPA2, GPD1, H2BC21, IL12RB2, IL13, KARS1, NATD1, PLOD2, PMCH, QPCT, RBM39, RNF41, RYK, TXNDC11, WNT11, ZNF264
